Source: Rummagene, which extracts columns of genes from supplementary tables. Genes are given as human symbols even where the study used another organism, and not in the table's order.

Genes (19): ACO1 AKR1C3 ALOX15 ATG5 BECN1 BID CA9 CDKN2A CISD2 DDIT3 DDIT4 FLT3 FTH1 GLS2 GOT1 MAP1LC3A MAP3K5 PRDX6 SCO2
Column: froh-05-1461022.nxml-Table_3-Gene

Paper: PMC11408306
